Paper: PMC6310942
Source: Rummagene, which extracts columns of genes from supplementary tables. Genes are given as human symbols even where the study used another organism, and not in the table's order.

Column: 12967_2018_1749_MOESM1_ESM.docx-1-Transcript
Caption: we performed batch effect correction using ComBat under the default settings in R [20, 2**1**]  Additional file 1. Additional Tables S1–S8
Genes (9): ARMC12 G0S2 CD163 CYP1B1 GPI FCRL5 CD177 OLAH GAPDH
